Paper: PMC10363204
Source: Rummagene, which extracts columns of genes from supplementary tables. Genes are given as human symbols even where the study used another organism, and not in the table's order.

Column: v319.xml-Table_2-Gene_name
Genes (17): HK2, APP, AGO1, ALDOA, LDHA, GPI, MET, ENO1, TPI1, HK1, LDHB, AGO2, HNRNPA2B1, PKM, GPC1, GAPDH, ENO2
